Paper: PMC9296070 (part 12 of 21)
Source: Rummagene, which extracts columns of genes from supplementary tables. Genes are given as human symbols even where the study used another organism, and not in the table's order.

Column: cd-21-0291_supplementary_table_1_suppst1.xlsx-BrMET019-3-HGNC_ID
Caption: Click here for additional data file
Genes (685): LEPR, ZSWIM2, PLCE1, GFRAL, TRPS1, ENTPD4, COTL1, CRMP1, ZFP28, SEMA5A, PTGIS, GBP6, MAGEC2, PLXNA2, KIF18B, GREB1, CTPS1, COL11A1, POLR1A, MSRB3, FRY, IVD, DUSP4, KCNH5, PCBP3, TNRC6C, TRIM51, IL5RA, ERO1A, MORC1, GDA, NUP210, MAP2, DIXDC1, PAXBP1, SLC6A15, CSNK1A1, TMEM232, COL5A1, RUNX3, CCDC141, TNN, PTH2R, ERICH3, RHD, OR8K3, COL4A2, TAF1A, KRT4, CCDC102B, UBA6, SUCO, STC1, CLTCL1, OR10G8, LAMA1, DOP1B, KCNH3, HNRNPC, PCLO, RABGAP1, CSPG4, C4orf33, PFKFB2, ATP1B3, HSPA12B, ZNF217, ESR1, SIAH3, STARD8, SIGLEC8, GLUD2, CAPS2, TTC6, ZNF865, IL17RA, MYBPC1, MYB, COL12A1, GATA6, MID2, SLC22A25, ATM, VWA3B, SCN2A, ST8SIA3, TFDP1, MYRIP, RBM23, LRFN5, MROH2B, MPHOSPH8, AFF3, KIR3DL1, PTH2, OPRM1, UBE4B, FAM135B, ZFR, CYP2F1, ARHGEF17, TNFRSF11A, DNAH9, PPP1R26, ATP5MC3, MUC2, GCNT1, TADA3, MYH9, XDH, SLC6A13, DMAC2L, DCAF8L1, CFAP46, MYBPH, MEF2C, TPCN1, MIDN, CABS1, ZNF648, EYS, MBP, PPP1R7, REXO5, SPANXN4, H4C8, CLIP4, DCC, RHBDL3, SERPINE3, ARID5B, SFXN4, ZBTB7C, CDK15, MUC19, DLK1, HDAC9, ZKSCAN3, PFKFB4, FHIP1B, AMBRA1, HOOK3, PCBP2, IQGAP2, WDR49, OR8K5, MAP3K20, NRG1, COA8, ARHGAP18, FAM47C, ATG4D, SSX2IP, WDFY4, C1orf198, ZNF98, CXorf66, SORL1, SLC26A3, ITIH5, SMARCA5, GNA12, SCN1A, NOS1, LHFPL1, F13B, ZNF682, SYCP1, FBN2, KANSL1, POTEM, ADAMTS6, CTNNB1, BSX, FOXRED1, ITPR3, KLK2, TPTE, UCK2, OR2W3, CDH20, KRTAP10-5, EPHB2, SLC17A5, RIMS1, ARHGEF11, MDGA2, CCNL2, FGA, SREK1, PIK3AP1, RCN1, SI, PTPRT, SLC35F3, TBR1, AICDA, DNAJC10, GRIK4, CBLIF, SERPINA12, ARHGAP32, FN1, SCN8A, LIMK1, NKAPL, IGFN1, PKNOX2, CROCC2, MRGPRF, ADAM7, NOC3L, ACTN2, EZR, DRP2, PCDHGA2, SUPV3L1, DYNC2H1, KLHL17, TRPC3, PARP4, OTOF, CFTR, ADRA1D, PRKAG2, SIM1, NEK3, C6orf118, ERG, PAFAH1B2, POTEG, MAST3, RIPK1, CCDC15, MUC16, ITGA4, TRPM8, ZNF492, MBTPS1, STRN, MACC1, LRTM3, KCNJ1, XRN2, SEMA5B, HOXA13, ABCG8, SMARCA1, SLC6A16, HOXA4, OR6K3, TYMS, H2BC5, SVOPL, CFAP54, HKDC1, UNC80, HTR1D, ZNF653, ZNF729, NEXMIF, DNAJC1, RBM15, OR4C46, QSOX1, ALPK1, LRRK2, BTF3L4, CAPN14, CALML5, TRIM58, PAX4, JCAD, ERCC6L, MTFR1L, SFI1, GBP1, TREM1, HCRTR2, TTK, PIK3CD, AREL1, TMEM72, SRL, PTAFR, AAK1, UROC1, CGB1, DPP4, RIMKLB, ABCA13, SLC4A4, ZHX1-C8orf76, HTR5A, GGT1, GBP4, NALCN, PPM1F, MCF2L, ENPP3, HEPACAM, UFL1, B4GALNT3, TECTA, CTNND1, LILRB2, RNLS, ING4, SLC8A3, MIB1, POM121L2, FYB1, PRLR, CDC40, SIRPB1, ATRX, XIRP2, TMEM31, DLX3, GJB5, GOT1L1, PARD3B, OR4N2, PLCZ1, CHD9, IFI44, IL36A, PDGFRA, ZNF536, MYCBP2, ADAM33, BSG, TDRD3, SALL3, KLHL5, ERBB4, ELFN1, SUFU, SAMD5, MYH7, PXDNL, PCDHA1, TRAF2, RAD9A, NRAP, RSRC1, F11R, GPR137C, COL19A1, DNAH8, PPFIA2, DGKB, PRSS41, PODNL1, PCDH11X, ZFHX4, MAP3K19, LAMP5, TFIP11, IL33R, OR5D18, DNAH10, OR8H2, KIAA1671, WTAP, BORA, ISLR2, EP400, GRIN2B, BPIFB2, INO80B, SRRM4, DGKG, CREBBP, KDM2B, SLC16A14, MROH9, FBXO6, SAGE1, DNAI4, GPR78, ARFGEF3, IPO8, DHX36, PTPRM, DCLRE1B, ZNF560, NCAM1, RELN, TM9SF2, HJURP, KLHL33, NSMAF, CHRNA6, ELF2, PLCB2, NBAS, SCN3A, AGRN, GPRC6A, CEP170, TMPRSS3, RNFT2, DENND1B, ZNF474, NFATC1, VIPR2, SCN5A, CTSE, AKAP6, MCPH1, CARD8, UTP20, MBOAT4, OR5T1, TTYH1, RC3H2, NRBP2, CD163, RPTN, COL6A5, ROBO4, ZIC5, TRPC5, WASHC5, MAN1A1, GDF10, DSG3, ST6GALNAC3, CFAP47, PTGIR, FBXO31, OR5AS1, OR11H6, VCAN, ADAMTS20, SBSPON, TMEM200A, OR5H15, KMT2D, NTRK1, TBX20, CXCR5, STAB2, RECQL4, CACNA1E, MANSC1, ZSWIM3, EPC1, AHRR, PIK3CA, SAG, PDE10A, IRX4, CEBPE, THAP1, SLAIN2, CCT6A, TP53, FMN2, DYNC1I1, RSAD1, TTN, SAYSD1, DMD, KIF1A, KDM4B, LSR, HDAC4, DEF8, BRSK2, ANXA11, COPS7A, LGSN, DSG4, IL22RA1, LBR, GPR83, PDZD8, TPH2, NLRP7, CD99, FXYD4, GPC2, DNAH7, PACRG, MAGI3, PROSER1, LRRC34, TNNC1, PHC3, RBM48, SLC9B2, TAAR9, TENT4B, KANK4, LRP1B, SLC44A1, ENTPD2, MAGEB6, TXNRD3, SLC1A6, NBEA, EPS8L3, ZSCAN4, CRTAM, CHD7, TMEM68, PTPDC1, CWF19L1, CIROZ, NES, OTOG, OR10K1, KCNH2, SLC22A12, ONECUT2, ATOSB, KCNJ3, KLK6, KLRG1, WAPL, C12orf76, GLP1R, CCDC6, GLI1, FEZF1, LTBP1, SVOP, TMEM88, COL4A1, IRF2BPL, CALHM4, ZMIZ1, HNF1A, DECR2, CCDC178, FSCN1, KIF16B, L3MBTL3, PLXND1, HJV, MYO16, TOMM70, COL4A4, PWWP3B, PLEC, SLCO2B1, SEL1L2, ZNF135, OR4C13, FDPS, CNTN1, DHRS9, MYT1L, USP6, RRBP1, REEP5, OR6Q1, RBP3, GIPC3, C2orf66, DPYSL2, CNTNAP5, COL7A1, EEA1, RGS7, MMP16, MPO, ADCY5, ERICH6B, PRND, LINGO2, OSER1, OR6C65, TONSL, GSDMD, HECA, FMNL1, ALX1, DCHS1, ARHGEF33, CAPN9, NAV3, PRB4, AXDND1, CNGA3, ZEB2, NTM, FBN3, PCDH15, SASH1, DAGLA, SFRP1, PTPRS, MUC5B, ROCK1, SIGLEC9, LCT, RNF133, GPAM, ISM2, ADAM32, PCDH8, REST, TBC1D8B, REXO1, EDNRB, LIPI, MAPK8IP3, PGGHG, TGFB1, MYH8, SHPRH, FNBP1, PAXIP1, ADAM19, AMMECR1L, OR5H1, TRABD2B, SLAMF8, SAT2, NNT, KCNIP3, CACNA1C, COG3, REG3G, HRG, BRD8, MAML2, PDLIM1, LRRIQ1, LY6D, PGK2, NLRP2, DACT1, SPTB, BHLHE22, LRRC55, MTOR, MUC4, POTEC, SEMG2, OVCH2, INPP4B, TAB1, ZNF841, FER1L6, DAAM2, PRAMEF11, MED13, MSR1, PADI1, SYMPK, POU3F3, PGM1, ASTN1, API5, MOCS3, FAT4, FAM171B, CD84, GABRG1, SPAG17, ZNF804A, KLHDC7A, ANKRD35, CDH23, RNASEH2A, CEP57L1, RIF1, ANKIB1, TMEM108, GJA3, TUBA3C, LRRTM4, PTK2, TRIM9, BPIFB1, EPHA8, GLYAT, TUBA4A, TRPA1, MYH6, ABCG4

Column: cd-21-0291_supplementary_table_1_suppst1.xlsx-BrMET023-1-SYMBOL
Caption: Click here for additional data file
Genes (280): P2RX7, POFUT2, RPS27A, ACBD3, GRID1, FILIP1, SSUH2, NEK6, CBX3, WDR6, DRG1, KIF20A, TGM4, BGLAP, PEAK1, POM121, SVOP, EYA2, NUP62, SH3TC2, EFNA1, VSTM2L, MAP4, DRC5, APC2, UQCC5, USP36, ZNF462, SLC43A1, SRRM4, OBSCN, ST8SIA5, TRDN, ZC3HAV1, TRIM7, UBL5, LAMC1, TBX20, PIGU, LCOR, DAGLA, QTRT2, TSPEAR, OR52A5, GPCPD1, WDFY4, RBM44, ARHGAP22, RYR2, ARHGAP36, GLYR1, TRPC3, KNTC1, LHX6, MTMR4, RASGEF1A, RUNX1T1, RGR, BRAT1, ABCA13, TENT4A, TRAPPC13, ZFAND4, CDC37L1, PIK3AP1, NDST2, TYW1, CARMIL3, PSKH2, ZNF782, ADPRS, NOL4, TRAK1, RNF133, ZIM3, ADAMTS8, RFFL, TRIM28, BLTP1, AP5M1, FBXO27, LUC7L, CD276, ATP11B, IL17RC, CELSR1, RIMS1, FREM2, EXOC4, GPR75-ASB3, STAU2, ATIC, E2F7, PLXNA4, SIGLEC1, BRIP1, RAB3GAP2, KLF5, ALB, PLEKHA6, NELFCD, C1RL, OR5I1, SEPTIN8, NEXMIF, RELN, MLKL, DDX25, SCN1A, RANBP10, TRIM17, GRID2, KRTAP4-3, CSHL1, ABCA8, FARP1, ZKSCAN5, FASTKD5, SPEG, SAE1, IRAK1BP1, ZNF366, PLCL1, ALS2, SYNPO, ENPP1, HEATR1, GPR25, PRMT2, CSMD2, OLFM2, SLC9A7, ZNF479, MBOAT1, MMRN1, TUBD1, HMCN1, NEUROG1, BIRC6, ARHGAP33, CYSRT1, HCN4, HLX, AEBP1, SMIM39, ARFGAP1, SLC41A1, ESRRG, OPCML, TCEA2, SEMA4C, MSR1, OR7D2, LCN15, PCDHGA2, PIK3CG, CSF3, EIF2AK4, BNIPL, RNF38, LAMA3, ASB9, SGSH, KLHL20, PCNX1, TBCA, SEC14L1, CHURC1-FNTB, SGCE, UNC93A, ZAP70, TMEM273, CDCA5, AK9, SPECC1L, LCN1, RASGRP2, TNR, CCT8L2, GPRIN1, FHOD3, GSPT2, FBN3, TNRC18, SH3GL1, TTN, MTSS2, ITGB4, CCDC85A, IBSP, TRIM77, KMT2D, SESN3, EML5, PPM1L, TP53, HOXB1, EP400, SOX13, SETD1A, LMO7, EGF, TIGD4, TCEAL5, NPRL2, RAB35, BEST1, GALR1, CATSPERD, PFDN2, SEPTIN10, ANO4, CA10, INMT, TOR1AIP1, NRCAM, CNPPD1, PCM1, ZNF248, ANKRD36C, ADAMTS17, VPS45, NPFFR1, PNLDC1, PTPN18, RNF213, VIPR2, SMC4, UGT2B7, MSH2, THSD7A, ABCC3, RPL10A, RPTN, CSTF2T, OSBP, VAX2, RLN3, RELA, MYH1, EPHA4, NPLOC4, OPN1SW, CD244, DEF6, NEB, DNTTIP1, KCNK12, NUP58, KCNS1, MIA3, ELMO1, YBEY, AGTPBP1, ANGPTL3, OR9Q1, MYH15, MTNR1A, PDE3A, GOT1L1, EFR3A, TUBB3, DPPA4, TTC23L, PCCA, DST, SON, ASF1A, FKBP5, COL25A1, OTP, LAMC3, PIK3CA, GSE1, HAAO, SCN3A, CEP290, CD55, NOD1, USP6NL

Column: cd-21-0291_supplementary_table_1_suppst1.xlsx-BrMET023-1-HGNC_ID
Caption: Click here for additional data file
Genes (281): SMC4, RELA, AK9, DNTTIP1, VPS45, GRID2, MSH2, TRAK1, YBEY, USP6NL, NEK6, MYH1, ITGB4, NPLOC4, FREM2, KLHL20, OPCML, DRC5, SIGLEC1, RPTN, NEXMIF, LAMC1, ENPP1, CA10, MSR1, PIK3CA, RASGRP2, PIGU, OLFM2, ALB, KMT2D, TTN, SPECC1L, PNLDC1, TRDN, OR52A5, COL25A1, MYH15, HAAO, CYSRT1, HLX, EIF2AK4, KIF20A, MTNR1A, STAU2, BRAT1, PCCA, CDCA5, P2RX7, VAX2, ZNF248, TYW1, NOD1, LCN15, GPCPD1, CCDC85A, PEAK1, GARS1, TCEAL5, BEST1, EYA2, CHURC1-FNTB, RIMS1, RAB3GAP2, ZNF366, DDX25, HMCN1, SEC14L1, RNF213, ST8SIA5, ADAMTS8, NPFFR1, MBOAT1, QTRT2, ZKSCAN5, BGLAP, OR5I1, GLYR1, PIK3AP1, DAGLA, OTP, KNTC1, RNF38, ZC3HAV1, PTPN18, EXOC4, TMEM273, OR9Q1, PSKH2, ABCA13, ANO4, POM121, IRAK1BP1, ZAP70, CARMIL3, MIA3, LAMC3, NELFCD, RELN, E2F7, RAB35, ZIM3, PFDN2, FARP1, EML5, SLC43A1, IL17RC, PCM1, UNC93A, RGR, PCDHGA2, SLC41A1, PLXNA4, CSTF2T, TRPC3, SCN1A, NUP62, CELSR1, FASTKD5, CSMD2, ADAMTS17, WDR6, ADPRS, SAE1, DST, TRIM77, GSPT2, CNPPD1, RANBP10, CEP290, ABCC3, TENT4A, ABCA8, BIRC6, GRID1, CSF3, SH3TC2, LCOR, HCN4, SCN3A, THSD7A, ARFGAP1, UGT2B7, RYR2, RBM44, POFUT2, IBSP, PIK3CG, RUNX1T1, NPRL2, ACBD3, DPPA4, EGF, PDE3A, LAMA3, PLEKHA6, SON, OSBP, FBXO27, NDST2, AEBP1, ASF1A, CD55, ARHGAP33, NOL4, BLTP1, ALS2, LUC7L, NEUROG1, VIPR2, TRIM17, DEF6, TUBD1, PPM1L, SEMA4C, RLN3, ELMO1, AGTPBP1, TRAPPC13, INMT, TIGD4, OR7D2, EFNA1, RASGEF1A, EP400, TBCA, SOX13, USP36, KCNS1, GPRIN1, SEPTIN8, CD244, TNRC18, SEPTIN10, SESN3, HOXB1, UBL5, ANKRD36C, MLKL, EFR3A, RFFL, TSPEAR, CATSPERD, CDC37L1, CD276, CBX3, OPN1SW, TCEA2, SYNPO, AP5M1, TBX20, RPS27A, KLF5, HEATR1, DRG1, TRIM7, LHX6, ARHGAP36, FBN3, TGM4, EPHA4, ZFAND4, ANGPTL3, NRCAM, OBSCN, MTSS2, SSUH2, APC2, ATP11B, KCNK12, UQCC5, MMRN1, SLC9A7, GPR25, MTMR4, BRIP1, ZNF462, ESRRG, SVOP, FKBP5, LMO7, TTC23L, GALR1, NUP58, SMIM39, WDFY4, SGCE, TRIM28, SRRM4, GPR75-ASB3, ATIC, ZNF479, TOR1AIP1, FHOD3, RPL10A, TNR, TP53, BNIPL, ARHGAP22, VSTM2L, PRMT2, FILIP1, RNF133, TUBB3, GSE1, CCT8L2, SGSH, SH3GL1, NEB, KRTAP4-3, CSHL1, MAP4, LCN1, ZNF782, ASB9, GOT1L1, SETD1A, PLCL1, SPEG, C1RL, PCNX1

Column: cd-21-0291_supplementary_table_1_suppst1.xlsx-BrMET023-2-SYMBOL
Caption: Click here for additional data file
Genes (281): CCT8L2, SPEG, BGLAP, SEC14L1, AK9, SMIM39, CARMIL3, C1RL, OPN1SW, CSMD2, DNTTIP1, KIF20A, BRIP1, GALR1, NUP58, POFUT2, MYH15, RNF133, RNF213, TMEM273, ANGPTL3, USP6NL, RELA, HAAO, ZNF782, LAMC3, RPS27A, CATSPERD, LCOR, TCEA2, TNRC18, RASGEF1A, CSTF2T, USP36, SVOP, SAG, SH3GL1, PIK3CG, NOL4, GSE1, LCN1, TRIM17, SLC43A1, CD55, MSH2, RAB3GAP2, PRMT2, EIF2AK4, TRIM7, HEATR1, NPLOC4, RLN3, ZKSCAN5, SPECC1L, NPFFR1, VPS45, H3C8, NEXMIF, ADPRS, P2RX7, DRG1, GOT1L1, SMC4, KCNK12, WDFY4, FILIP1, BIRC6, TRDN, ARHGAP22, ADAMTS8, KCNS1, GPR25, PLXNA4, TYW1, EP400, SGSH, RPTN, TBX20, PCNX1, PSKH2, LUC7L, HS3ST6, DST, YBEY, TCEAL5, PLEKHA6, TSPEAR, KLHL20, CCDC85A, ARFGAP1, NUP62, OLFM2, NOD1, TUBB3, RGR, GPCPD1, MBOAT1, DAGLA, ALB, PLCL1, RBM44, CDC37L1, LMO7, MYH1, GRID1, MAP4, SSUH2, IL17RC, RELN, KLF5, TRAK1, TTN, OR9Q1, SON, SIGLEC1, THSD7A, RIMS1, HPS4, PDE3A, STAU2, TRAPPC13, TRIM77, ASF1A, ARHGAP33, NEK6, CSHL1, FHOD3, ENPP1, GLYR1, MEPCE, COL25A1, PCM1, ZNF366, OR52A5, NPRL2, ABCA8, UNC93A, EPHA4, ATIC, SEPTIN10, ZAP70, ATP11B, TRPC3, KNTC1, INMT, OSBP, CD244, E2F7, PNLDC1, TP53, MSR1, TENM3, NRCAM, TOR1AIP1, SLC41A1, UQCC5, NEUROG1, ELMO1, MTSS2, IBSP, RAB35, HCN4, GPR75-ASB3, ZNF479, MMRN1, AP5M1, ENDOV, SEPTIN8, PIGU, UBL5, QTRT2, NEB, ZC3HAV1, ZIM3, RUNX1T1, GPRIN1, FBN3, POM121, KRTAP4-3, ABCA13, UGT2B7, OR7D2, SOX13, SGCE, BLTP1, WDR6, GRID2, CEP290, DEF6, PPM1L, ZFAND4, BRAT1, ADAMTS17, ALS2, TGM4, LHX6, HMCN1, HLX, SESN3, FAM149A, HOXB1, LCN15, PIK3CA, ACBD3, VAX2, TENT4A, OR5I1, SETD1A, ESRRG, RANBP10, MIA3, CHURC1-FNTB, EFNA1, AGTPBP1, RPL10A, AEBP1, SLC9A7, ANO4, CNPPD1, FBXO27, SCN3A, IRAK1BP1, ABCC3, SCN1A, PTPN18, EXOC4, ARHGAP36, TTC23L, TRIM28, CA10, ANKRD36C, NDST2, EML5, RYR2, SEMA4C, SH3TC2, PCCA, GPR6, TIGD4, SYNPO, MTMR4, RNF38, CSF3, PEAK1, LAMC1, DRC5, SRRM4, MYOM2, GSPT2, CELSR1, RFFL, DPPA4, KMT2D, CD276, RASGRP2, VIPR2, EGF, ITGB4, ASB9, BEST1, EFR3A, PIK3AP1, CYSRT1, MLKL, ZNF248, BNIPL, OBSCN, SALL3, ST8SIA5, PFDN2, ZNF462, DDX25, LAMA3, DOCK10, APC2, TUBD1, PCDHGA2, FASTKD5, CBX3, CDCA5, FARP1

Column: cd-21-0291_supplementary_table_1_suppst1.xlsx-BrMET023-2-HGNC_ID
Caption: Click here for additional data file
Genes (282): ABCC3, TCEA2, TUBD1, CARMIL3, ANGPTL3, ELMO1, LAMC1, BRIP1, ASB9, MBOAT1, CA10, ZNF248, CSHL1, RNF133, BNIPL, STAU2, DPPA4, KRTAP4-3, SLC43A1, MYH15, SETD1A, ZFAND4, UNC93A, ZNF462, SEMA4C, PIK3AP1, OR9Q1, CD55, ASF1A, GRID2, TCEAL5, NEK6, KLHL20, SGCE, SESN3, OSBP, HPS4, SSUH2, RELN, CCDC85A, ADPRS, BRAT1, FARP1, RNF38, ARHGAP36, MYOM2, EP400, PLXNA4, RBM44, DOCK10, CELSR1, PLCL1, HMCN1, NPRL2, EFR3A, CBX3, UQCC5, VIPR2, IBSP, LHX6, VAX2, NPLOC4, TUBB3, CNPPD1, MAP4, SVOP, COL25A1, NEUROG1, USP6NL, TTC23L, HEATR1, ZNF782, ANKRD36C, ALB, CSMD2, EFNA1, CDC37L1, SCN1A, CSF3, OR52A5, TIGD4, PRMT2, LAMA3, ALS2, INMT, CEP290, RFFL, FHOD3, H3C8, HS3ST6, FBN3, TRIM17, TGM4, ZIM3, EXOC4, AGTPBP1, MTSS2, SH3GL1, NEXMIF, DDX25, TRAK1, DRG1, SEC14L1, ADAMTS8, MTMR4, ENPP1, EGF, PTPN18, CDCA5, MLKL, TENT4A, CCT8L2, ZKSCAN5, SH3TC2, TRIM7, GPRIN1, QTRT2, DAGLA, SLC41A1, DST, NUP62, GSE1, RANBP10, HAAO, PSKH2, ENDOV, RAB3GAP2, RPL10A, LUC7L, ZAP70, RLN3, PCDHGA2, TOR1AIP1, PNLDC1, MSH2, CHURC1-FNTB, NUP58, BEST1, PIK3CG, RYR2, GSPT2, PIK3CA, UBL5, RELA, GLYR1, AEBP1, NOL4, PDE3A, TRAPPC13, PLEKHA6, ABCA8, USP36, KCNS1, OBSCN, ITGB4, OR7D2, DNTTIP1, CYSRT1, GALR1, AK9, DEF6, PCCA, RAB35, LAMC3, SRRM4, SMIM39, SGSH, TRPC3, GARS1, MSR1, KLF5, SOX13, TENM3, ARFGAP1, LMO7, PFDN2, ST8SIA5, KNTC1, MEPCE, RPS27A, ZNF479, THSD7A, TRIM28, TRDN, NRCAM, HCN4, SCN3A, VPS45, FILIP1, GOT1L1, ZNF366, BLTP1, NOD1, NPFFR1, P2RX7, ARHGAP22, PIGU, PCNX1, EPHA4, SIGLEC1, ABCA13, OR5I1, GRID1, AP5M1, RASGEF1A, SPECC1L, RGR, GPR6, TTN, RIMS1, ACBD3, SLC9A7, FBXO27, OLFM2, PPM1L, APC2, LCOR, SEPTIN10, TBX20, SPEG, RPTN, RUNX1T1, NEB, DRC5, TMEM273, ATP11B, WDR6, EML5, BIRC6, NDST2, POFUT2, MIA3, CD244, MYH1, RNF213, LCN15, SALL3, TYW1, SMC4, GPR75-ASB3, TP53, C1RL, MMRN1, HLX, PEAK1, TNRC18, YBEY, UGT2B7, RASGRP2, KMT2D, GPR25, ARHGAP33, HOXB1, OPN1SW, ESRRG, ANO4, CSTF2T, TRIM77, GPCPD1, FAM149A, EIF2AK4, LCN1, PCM1, ZC3HAV1, TSPEAR, IRAK1BP1, KIF20A, SAG, SON, ADAMTS17, CATSPERD, IL17RC, KCNK12, POM121, WDFY4, ATIC, E2F7, FASTKD5, SYNPO, BGLAP, SEPTIN8, CD276

Column: cd-21-0291_supplementary_table_1_suppst1.xlsx-BrMET023-3-SYMBOL
Caption: Click here for additional data file
Genes (281): RFFL, PFDN2, PDE3A, ZIM3, ZAP70, OPN1SW, SSUH2, SAE1, EYA2, BIRC6, DST, FKBP5, PCNX1, TUBD1, CELSR1, SOX13, GLYR1, P2RX7, PNLDC1, MYH1, ASF1A, KIF20A, LAMA3, NEXMIF, SON, EXOC4, TCEA2, ENDOV, CCT8L2, RGR, BRAT1, CCL16, CDCA5, TYW1, KNTC1, AGTPBP1, MSH2, SPEG, SEPTIN8, PSKH2, KLHL20, PIK3AP1, HEATR1, INMT, CEP290, EP400, GPRIN1, TCEAL5, GPR25, TRAK1, CSF3, RUNX1T1, TENT4A, DRC5, EGF, PIGU, HLX, HMCN1, BRIP1, SESN3, ZKSCAN5, RELA, SYNPO, GPCPD1, TIGD4, LUC7L, BNIPL, MTSS2, RYR2, C1RL, ESRRG, ZC3HAV1, MLKL, EML5, NEUROG1, RPS27A, SH3GL1, OR9Q1, RASGRP2, PLEKHA6, LMO7, KRTAP4-3, DPPA4, FBN3, UBL5, ZNF366, TBX20, PIK3CG, PPM1L, GOT1L1, WDR6, TRIM28, EIF2AK4, NEK6, CD276, SEC14L1, RIMS1, MIA3, MSR1, GRID1, ST8SIA5, FAM149A, ELMO1, DAGLA, RPL10A, PCM1, BGLAP, PIK3CA, HPS4, SGSH, PLCL1, ADAMTS17, SEMA4C, SETD1A, SMC4, OLFM2, APC2, SVOP, THSD7A, DRG1, NPIPB3, SCN3A, QTRT2, UNC93A, RPTN, VIPR2, EFNA1, TNRC18, TRAPPC13, HOXB1, MYH15, FBXO27, CCDC85A, ARHGAP36, POFUT2, CATSPERD, OR52A5, ZFAND4, TTN, LHX6, LCOR, SLC41A1, MMRN1, NPLOC4, CYSRT1, CARMIL3, SPECC1L, ARFGAP1, SLC9A7, CHURC1-FNTB, GSE1, HAAO, PEAK1, RANBP10, ANO4, NPRL2, TSPEAR, GALR1, HCN4, ALB, FASTKD5, ABCC3, CSTF2T, PTPN18, SH3TC2, SMIM39, ANGPTL3, GRID2, SALL3, USP36, CSMD2, TRPC3, NOL4, DOCK10, VAX2, ADPRS, RELN, NDST2, AP5M1, ABCA8, ASB9, LCN1, BEST1, IBSP, SRRM4, ATP11B, UGT2B7, ITGB4, ZNF782, TOR1AIP1, STAU2, SIGLEC1, DEF6, KCNS1, MTMR4, ENPP1, ZNF479, SCN1A, BLTP1, NOD1, TP53, FHOD3, CBX3, DNTTIP1, CA10, ARHGAP22, CDC37L1, TGM4, GPR75-ASB3, ANKRD36C, PCDHGA2, SGCE, TUBB3, RNF38, ADAMTS8, CD244, TTC23L, PCCA, TRDN, LCN15, IRAK1BP1, OBSCN, TRIM7, LAMC1, UQCC5, SEPTIN10, ARHGAP33, PRMT2, COL25A1, TNR, MTNR1A, RBM44, TMEM273, DDX25, ACBD3, CD55, NUP58, RLN3, E2F7, KLF5, ABCA13, OR5I1, NUP62, NRCAM, TRIM77, FARP1, POM121, TRIM17, RNF133, VSTM2L, NPFFR1, GSPT2, VPS45, NELFCD, YBEY, SLC43A1, EFR3A, OR7D2, IL17RC, ZNF248, CNPPD1, RNF213, WDFY4, ZNF462, EPHA4, ATIC, RAB35, KMT2D, RAB3GAP2, PLXNA4, FILIP1, MAP4, KCNK12, CSHL1, LAMC3, AEBP1, RASGEF1A, OSBP, ALS2, MBOAT1, NEB

Column: cd-21-0291_supplementary_table_1_suppst1.xlsx-BrMET023-3-HGNC_ID
Caption: Click here for additional data file
Genes (282): AP5M1, COL25A1, TRIM77, POFUT2, DNTTIP1, KRTAP4-3, TOR1AIP1, DRC5, EIF2AK4, SH3TC2, ESRRG, SLC41A1, DEF6, RNF133, ACBD3, BEST1, SON, AEBP1, EXOC4, HEATR1, HMCN1, UBL5, GRID1, BRIP1, POM121, RAB35, LCOR, ABCA13, DRG1, RLN3, TNRC18, LMO7, EPHA4, NOL4, TCEA2, PCNX1, ANGPTL3, GPR75-ASB3, CCL16, INMT, RGR, NPFFR1, BGLAP, CHURC1-FNTB, SLC9A7, VPS45, CD244, TGM4, CSTF2T, WDFY4, PFDN2, PIK3CG, TP53, MSR1, SGCE, RNF38, SEPTIN8, SGSH, GSE1, SSUH2, ALB, ZC3HAV1, CATSPERD, TTC23L, HLX, GPRIN1, IRAK1BP1, ZNF479, DPPA4, DOCK10, OSBP, MBOAT1, TBX20, ALS2, CCDC85A, CD55, ZIM3, PCCA, TSPEAR, OR7D2, MTMR4, NPRL2, KCNS1, SPEG, IL17RC, MYH15, LCN15, ARHGAP22, TRIM17, ABCC3, SEMA4C, TIGD4, SIGLEC1, SPECC1L, PLCL1, EFNA1, TTN, CARMIL3, PIK3CA, SESN3, OBSCN, ANKRD36C, MTSS2, RBM44, RELN, ARHGAP33, GPCPD1, BIRC6, ASF1A, LAMA3, ADPRS, HAAO, SLC43A1, RPS27A, WDR6, NDST2, NRCAM, FAM149A, SCN1A, ZNF248, NELFCD, SYNPO, VSTM2L, TENT4A, CSHL1, KIF20A, NUP58, GALR1, CA10, SMC4, RASGRP2, SAE1, AGTPBP1, ENDOV, ABCA8, TMEM273, OLFM2, LAMC1, ARHGAP36, SEPTIN10, CDCA5, EP400, ANO4, RELA, PPM1L, CELSR1, ZNF366, UGT2B7, LCN1, BRAT1, TRAPPC13, CEP290, VAX2, SH3GL1, RANBP10, PDE3A, MSH2, NEXMIF, ST8SIA5, ARFGAP1, SCN3A, FASTKD5, ZNF782, CNPPD1, BNIPL, RAB3GAP2, DAGLA, TYW1, FBXO27, CDC37L1, VIPR2, RPL10A, QTRT2, ZAP70, SVOP, RNF213, TRDN, C1RL, MMRN1, TNR, NPIPB3, THSD7A, ADAMTS8, ELMO1, EYA2, YBEY, ADAMTS17, PCDHGA2, PSKH2, HOXB1, MIA3, OR9Q1, SETD1A, SEC14L1, TUBB3, TRIM7, MYH1, PEAK1, HCN4, RASGEF1A, RPTN, SMIM39, SOX13, GARS1, CSMD2, CCT8L2, SALL3, FILIP1, P2RX7, MTNR1A, EFR3A, HPS4, ATP11B, EML5, PIGU, GRID2, MLKL, KLF5, RUNX1T1, PTPN18, BLTP1, KLHL20, ITGB4, CBX3, PNLDC1, NOD1, MAP4, USP36, RIMS1, ZKSCAN5, TRIM28, UNC93A, LUC7L, TCEAL5, NPLOC4, GSPT2, RYR2, E2F7, PLXNA4, TUBD1, EGF, STAU2, TRPC3, KMT2D, ASB9, KNTC1, PRMT2, FBN3, KCNK12, DST, NEB, UQCC5, APC2, CD276, ZFAND4, FARP1, IBSP, ATIC, TRAK1, OPN1SW, PCM1, CSF3, GOT1L1, GPR25, ZNF462, NEK6, DDX25, FKBP5, LAMC3, SRRM4, OR52A5, ENPP1, OR5I1, GLYR1, PLEKHA6, PIK3AP1, CYSRT1, NUP62, NEUROG1, FHOD3, LHX6, RFFL

Column: cd-21-0291_supplementary_table_1_suppst1.xlsx-BrMET024-1-SYMBOL
Caption: Click here for additional data file
Genes (799): TSC22D1, CD93, LY86, SLC25A26, ZNF845, RFX7, IQCJ-SCHIP1, NTRK3, TOP3B, FCGBP, TRUB2, SOX8, DDI1, PPP1R10, MST1R, SNX32, L3MBTL2, SKP2, COL12A1, AQP1, ADAMTS7, GRIK1, HACE1, CDKAL1, GPR6, ZNF91, CLN8, WDR3, ATRN, HERC3, CLEC2L, LRCH3, GMPS, MAGI2, NIT2, DND1, APOB, KIAA0586, MBTD1, TRO, PCNX3, WNK4, IPO13, STK11, KLF8, ECT2L, STX1A, AHNAK, ZSCAN21, CLTCL1, KIAA1328, CFL2, ENDOV, PLOD1, CPXM2, PITRM1, SRPK1, WDFY4, MEI4, WDR54, GIT2, PBX2, NRP1, ITGB1, KLF15, ZFR, GPR162, ZNF101, SSR2, DHX29, SPTBN4, PHLDB2, RBFOX1, ZNF793, HEATR1, CHST2, ITIH1, NPEPPS, ATE1, ASPH, SLC27A6, SETD2, SPRYD3, FLG, CFAP46, SYNPO2, TENM2, MYCBPAP, PDE6A, PNO1, CFAP58, ABTB2, SLCO1B3, CCNB3, PTGIS, SLC60A2, NGDN, KDM6A, RRP8, ALPI, SNX20, OBSCN, SLC2A3, NUP93, PLXNA1, PFKL, ACSL1, PCK2, FUS, CABP7, CNPY4, OR10T2, WIPF1, CRB2, IL31RA, PKD1, SI, SULT1A3, HIC2, HCN1, BTN3A2, EFHC2, PEAK1, MAP4K4, ITGA3, HIPK2, NAT16, DNAH11, ALDH1L1, GAL3ST2, ADGRF1, SQLE, TRPM2, LBP, NID2, RABGGTA, SERPINA9, LGR6, SGSM2, CCDC18, BBS4, RTN4R, MUC4, XKR4, H3C2, CTSF, TPRA1, CD46, SHISA2, CDC7, CDK5RAP3, KCNC3, ABCC1, C20orf96, KLHL12, FRMD4A, MAPKAPK2, PRRT3, BRINP3, KIF21B, PCNT, NADK, OTOG, RNF213, CLHC1, RASGRP3, ARHGAP17, TSPAN6, MAP4K3, BCAR1, TIGD7, SNX6, AGBL2, EGLN1, NRXN3, ZNF629, ASB15, DHRS2, SLC45A4, NFAT5, MICALL2, ITGAV, SMC1A, GRIA4, PDK2, PGBD5, PRKCA, SMNDC1, TECRL, ZKSCAN1, COL4A3, CASKIN2, KLHL11, ANKMY1, CDC73, SP5, SSB, FHAD1, ZGRF1, OR52E8, CFAP100, ZNF175, SLC13A2, ZMYM4, WDR91, DCAF1, EFTUD2, COL17A1, EGFR, SNX18, WWP2, SHOX, CATSPERE, MED16, FHIP1B, PGR, PIGR, LDB3, ADAMTS17, ABCB11, FSIP2, HNRNPLL, C16orf90, TEF, TTC27, ZC2HC1B, NCAPD2, TARS3, OSMR, WNK1, DIDO1, LRRC31, KLHDC3, ITIH5, SOX30, IYD, KIAA0408, NKX2-4, XRCC3, SLC36A2, PCBP3, ARFGEF1, ATAD3A, CFAP69, HEXIM1, KIR2DL1, MLXIP, CC2D1B, CDH13, TRIM47, FANCM, SDK1, SEC62, CCIN, UNK, ADGB, MAFA, UGGT1, SLC8A3, SLC45A3, LTN1, FBXO46, CYP3A4, PLA2G4F, DCTN3, ACSM3, DOCK3, USH2A, CCAR1, BCAR3, WFIKKN1, GATA6, CRYZL1, MVP, MBD1, MRTFB, GJB5, ILF2, TRIM37, AHCTF1, SGK3, SEMA4B, TMCC2, TENM3, BOLA1, GPRC5C, EIF2AK4, GREB1, ZBTB46, THEMIS, TSHZ3, CIZ1, TLL1, PHACTR2, CCDC50, SKIL, EBF2, TIGD5, PCIF1, PSMB4, ZBTB1, PRSS12, MAPK6, RANBP10, TIMM23, OTOP2, MTA1, TMEM263, ZNF862, ADGRB1, NME2, GANAB, PCDHGA2, ECT2, CPNE9, SERINC3, CBL, DNAJB12, ATP5IF1, NEXN, SLCO3A1, ARHGAP42, PTX3, SLC10A5, SSX2IP, ZNF124, CDK10, MAPK8IP1, SAG, LRP1B, RRP1, KCNE4, ZNF678, MYLK, EPS15, SH3PXD2B, PRH2, MUC20, BAZ2B, VIPR2, SCFD2, LPGAT1, AMT, KIF5B, ZNF280A, SSNA1, CHEK2, LRRTM1, ZNF791, SLC24A2, ZNF415, EXOC4, CTPS1, NUPR1, MTHFS, AKAP5, SENP7, COL23A1, STAM, AMMECR1L, TRAPPC8, TRAIP, OR4N5, ZSCAN16, ORMDL1, MBP, SLC25A20, IL17RC, DLG3, BRI3, TMBIM6, BLTP1, HMCN2, MAX, TDRD5, CD247, SLC38A12, LDLRAD4, RBSN, DCAKD, HIP1R, EPPK1, USP24, LINGO2, TVP23C-CDRT4, PAXIP1, EHD1, COL6A5, RYR2, SLC35A5, HSD17B3, MARCHF4, KIAA2012, ZNF676, CHD6, LY9, ANKHD1, NDUFAF3, KCNAB1, ST6GALNAC4, ARPC4-TTLL3, MED12L, RCOR1, ENPEP, TAAR2, BLTP3A, SKIC2, ERAL1, METTL27, ITGAM, PLEKHA7, C14orf39, HOXB5, MICALL1, SCN4A, FAM9A, IL2RG, SGCZ, DRC11, FAM50B, KBTBD13, ZNF438, ZNF800, SMTN, ADGRF3, TCEAL6, ELAPOR1, OR4S2, RAG2, DBF4B, ZP2, EPB42, PHF19, RNF10, ZNF547, UNC79, MED31, COL14A1, ADRB1, TRDN, PNP, NSF, HECW2, SORT1, PSENEN, DST, BCL11A, DAGLA, HERPUD2, TMEM242, SZT2, CDHR2, MRI1, IL20RA, ZNF594, SAP130, ASF1A, TMEM184B, PRKCB, FBXO24, DMRT2, KIF21A, TRDMT1, GARIN3, FABP7, UCP1, AUP1, MORN5, CDC42BPB, DLG5, ZMYND8, MALT1, CHD2, GGPS1, KDM4C, COXFA4L2, IQSEC3, WIPI1, ARHGEF26, ARAP3, MYO1D, LAS1L, GATA3, ZFTA, GDF5, HOXD1, TRAPPC14, ARPC1A, C1QL1, TMEM156, FANCD2, GHRHR, RMDN3, ZNF69, NHLH1, PRKDC, DCST2, TIMD4, TBX3, SAC3D1, GRB2, NLRP9, THOC2, NPC1L1, TNR, TSHZ2, KLHDC2, ARSG, ABCB8, NSUN2, CR2, LIMA1, MZF1, ERCC6, RNF31, SPOUT1, NCAN, IL2RA, ANO3, ZNF451, IGFN1, PPAT, CA8, HMGXB4, RIC1, DGKA, STRADB, PTGIR, PRSS53, NME4, GOLGB1, HEXIM2, ZNF695, CLEC6A, UMODL1, TOMM6, DPP8, FCRL3, CHADL, EFCAB8, SCFD1, SGSH, SNCAIP, CD1D, COL27A1, ALMS1, PFKFB3, SPP2, UNC5A, TSSK3, OR5A1, C12orf43, CHMP1A, SIRT1, CBLN3, TEKT4, TGFBI, P3H2, SAMD4A, PLCB4, GSE1, CAMK1D, SYNE2, THYN1, MAGI1, HOXB1, EDEM3, TTC14, PTOV1, PROX1, APBB1, CACNA1G, RIT1, PMCH, PI4KB, TMPRSS7, TJP3, LRRC23, FKBP14, CCNY, VSTM4, MXRA7, OR8J3, BPIFB6, ATP23, USP37, SYNM, RBL1, BCL2L14, HAGH, NRBP2, LYRM4, MTMR12, KLK1, LARP1B, MMP24, RRBP1, SUSD2, PDE4DIP, KLHL7, SOX1, PHKB, MROH9, PDE2A, THSD7A, GOLGA6D, FBN1, NOP58, ZZEF1, PPP2R2B, PTPRT, INKA1, PUDP, HEATR5B, PRDM1, GAN, MAP2K3, SPAG9, FRMPD2, OLFML2B, DACT2, MROH1, SENP6, COX8A, ATXN7L3, HOXB13, NEDD4L, MRFAP1, PTP4A3, SCN1A, CHRNB2, DPYSL4, PPL, CDH10, PAN2, SLC24A1, TMEM232, KMT2C, ATP6V1C1, HS3ST1, E2F3, CNGB3, DAP3, HRNR, CHD7, UQCRC1, GPR25, HRH3, CTNNBL1, WDR36, MBNL3, SERTAD4, ASGR2, APPBP2, UQCR10, RPL13, OAS2, MSMP, OR2M2, DMXL2, TAP1, MRE11, DPYS, OR10Z1, MUC17, CD1E, PRR36, DOC2A, ATP6V1G3, KRTCAP2, KCNQ2, CA12, HMCN1, ANKS1B, SLC2A9, LSS, SLIT3, SSX3, IQSEC1, SPATS2L, FOXR1, HSPD1, XPO6, MMS19, POTEF, CFAP70, UBE4B, LRRC30, NAAA, LRP2, GEMIN5, TBC1D16, MYO1E, LMOD3, ZNF469, TLCD3A, CCNYL1, ABCG2, CAMK2G, CDYL2, CCDC78, TINAGL1, LIG3, NUP214, ADGRV1, PDZD8, DDX25, DGAT1, NSUN3, PLEC, IFT80, SCAMP3, SLC39A11, URB1, KMT2B, TATDN1, RBMXL2, FXR1, PLXNB1, GRIK4, TTN, LRIG1, SCAMP4, PHYHD1, MAD1L1, RNF14, ZNF236, IPO9, SLC27A5, ABCA10, FSD1, C14orf119, ARFIP1, HIVEP2, WASHC2A, DRC5, SERPINA3, CDH23, WDR72, RIF1, NBEAL2, GRK6, ARID1B, CCM2L, FKBP4, ABL1, TCHH, CDC20B, TRIO, SULT1A4, RNFT1, TAS2R38, CLTC, VPS35L, SLC6A15, FBXW11, CYYR1, PDE11A, PNKP, SYT9, ZFP3, ACOT1, KIR2DL3, DYNC1H1, OR4C11, RIPK2, IKZF3, SOX14, KANK4, USF3, PLCE1, GORASP1, GOLGA6C, PPP4C, MIA3, NTHL1, TAF3, SLC39A9, ANKIB1, TRA2B, TGM5, MCRIP2, FREM3, SPATA31D1, SAP30, ZNF883, MYBPC1, SLITRK5, NIPSNAP2, SYNE1, BRD2, GPR183, TOMM20, CHD5, FBRS, GPR161, MS4A6E, ZNG1A, CD300LF
